Gene lists read by software from the paper's tables and supplementary files (Rummagene). Names were converted to human gene symbols, whatever the organism studied; row order is not kept.

Genes (6): MMP7, MMP2, ADAM17, MMP14, MMP8, MMP3
Column: id1c00628.nxml--Unnamed_0
Caption: the three human off-targets, tumor necrosis factor-α-converting enzyme (TACE) or ADAM17, HDAC-3, and HDAC-8 (**Table 3**)  Activities of Four LasB Inhibitors against the Selected MMPs (% of inhibition at 100 μM) and Further Human Off-TargetsaMMP-1MMP-2MMP-3MMP-7MMP-8MMP-14IC50 (μM)ADAM17HDAC-3HDAC-8

Paper: PMC9112332
